Paper: PMC7830461
Gene lists read by software from the paper's tables and supplementary files (Rummagene). Names were converted to human gene symbols, whatever the organism studied; row order is not kept.

Column: vaccines-09-00056.nxml--Antigen_reagent
Caption: ice and next stained with a surface antibody mix for 30 min on ice (**Table 1**)  The antibodies and fluorescently labelled reagents used for flow cytometryNK1.1CD25CD69CD3CD4CD8IL-4CD169B220F4/80CD8aCD11cI-A/I-ECD80CD86XCR1CD40CD40LCD70CD44H-Kb/SIINFEKLCD38GL7OVACD11aCD1d PBS-57IFNγ
Genes (14): CD38, CD4, CD40, CD40LG, CD44, CD69, CD70, CD80, CD86, CD8A, IL4, PTPRC, SIGLEC1, XCR1
